Paper: PMC4747093
Source: Rummagene, which extracts columns of genes from supplementary tables. Genes are given as human symbols even where the study used another organism, and not in the table's order.

Column: nihms755924.nxml--Gene
Caption: additional 53 patients in the replication stage, including 50 heterozygous and 3 homozygous mutations (**Table 3**)  Replication of the somatic mutations in independent breast cancer patientsADRA1BCBFBENTHD1HYDINKIAA2022NDUFB10PIK3CARBM25TRPM6
Genes (9): CBFB, TRPM6, ADRA1B, ENTHD1, NEXMIF, RBM25, NDUFB10, PIK3CA, HYDIN
